Paper: PMC5584342
Source: Rummagene, which extracts columns of genes from supplementary tables. Genes are given as human symbols even where the study used another organism, and not in the table's order.

Column: 12931_2017_Article_650.nxml--Gene
Caption: and increased nuclear accumulation of beta-catenin, leading to activation of target oncogenes including cyclin D**1**  WNT ligands and signaling molecules associated with LCAPCAXINCTNNB1DKK1DKK3DVL1DVL2DVL3FZD8GSK-3-betaSFRP1TCF4WIF1WNT1WNT11WNT2WNT3WNT5AWNT7AWNT7B
Genes (19): APC, AXIN1, CTNNB1, DKK1, DKK3, DVL1, DVL2, DVL3, FZD8, SFRP1, TCF4, WIF1, WNT1, WNT11, WNT2, WNT3, WNT5A, WNT7A, WNT7B
